Paper: PMC8572826
Source: Rummagene, which extracts columns of genes from supplementary tables. Genes are given as human symbols even where the study used another organism, and not in the table's order.

Column: 428_2021_Article_3161.nxml--Gene
Caption: an OncoAim® thyroid cancer multigene assay kit (Singlera Genomics, Inc., Shanghai, China) that detected **2**  Genes detected by OncoAim® thyroid cancer multigene assay kitMutationBRAFRETNRASKRASHRASAKT1ATMCNNB1TSHRAPCTTNTGRB1MEN1PDGFRAPIK3CACDKN2AEIF1AXPTENGNASTP53TERTPPARGNTRK1NTRK3ALK
Genes (25): RET TG HRAS RB1 GNAS TERT MEN1 CDKN2A NRAS NTRK1 KRAS ATM NTRK3 BRAF TP53 EIF1AX ALK PPARG PDGFRA PTEN PIK3CA AKT1 APC TSHR TTN
